Paper: PMC8166005
Gene lists read by software from the paper's tables and supplementary files (Rummagene). Names were converted to human gene symbols, whatever the organism studied; row order is not kept.

Column: 13062_2021_294_MOESM6_ESM.xls-out_put_GO_RESPONSE_TO_OXIDATIV-Table_S1_Expressed_oxidative_stress-related_genes_that_were_enriched_in_the_high_ACSL4_group_in_lung_adenocarcinoma
Caption: stress-related genes that were enriched in the high ACSL4 group were listed in Table S**1**  Additional file 6
Genes (346): ABCC2, ABL1, ADA, ADAM9, ADIPOQ, ADNP2, ADPRS, AGER, AIF1, AIFM1, AKR1B1, AKR1C3, AKT1, ALAD, ALDH3A2, ALDH3B1, ALS2, ANGPTL7, ANKRD2, ANXA1, APEX1, APOA4, APOD, APOE, APP, APTX, AQP1, AREG, ARG1, ARL6IP5, ARNT, ATF4, ATOX1, ATP13A2, ATP2A2, ATP7A, ATRN, BAD, BAK1, BCL2, BMAL1, BMP4, BNIP3, CA3, CASP3, CAT, CBX8, CCL19, CCL5, CCNA2, CCR7, CCS, CD36, CD38, CDK1, CDK2, CHD6, CHRNA4, CHUK, CLN8, COL1A1, CPEB2, CRYAB, CRYGD, CYBA, CYBB, CYCS, CYGB, CYP1B1, CYP2E1, DDIT3, DGKK, DHCR24, DHRS2, DIABLO, DNM2, DPEP1, DUOX1, DUOX2, DUSP1, ECT2, EDN1, EEF2, EGLN1, ENDOG, EP300, EPAS1, EPX, ERCC1, ERCC2, ERCC3, ERCC6, ERCC8, ERO1A, ETFDH, ETS1, ETV5, EZH2, F3, FABP1, FAS, FER, FGF8, FKBP1B, FN1, FOS, FOSL1, FOXO1, FOXO3, FXN, G6PD, GAB1, GCLC, GCLM, GJA3, GJB2, GLRX2, GNAO1, GPX1, GPX2, GPX3, GPX4, GPX5, GPX6, GPX7, GPX8, GSK3B, GSR, GSS, GSTP1, GUCY1B1, HAO1, HBA1, HBA2, HBB, HDAC2, HDAC6, HIF1A, HMOX1, HNRNPD, HP, HSPA1A, HSPA1B, HTRA2, HYAL1, HYAL2, IDH1, IL18BP, IL18RAP, IL1B, IL1R1, IL6, IMPACT, IPCEF1, JAK2, JUN, KAT2B, KCNA5, KCNC2, KDM6B, KLF2, KLF4, KLF6, KPNA4, KRT1, LDHA, LIAS, LONP1, LPO, LRRK2, MAP3K5, MAPK7, MAPT, MB, MBL2, MDM2, MELK, MGMT, MGST1, MICB, MMP14, MMP3, MPO, MPV17, MSRA, MSRB2, MSRB3, MT3, MTF1, MTR, MUTYH, NDUFA12, NDUFA6, NDUFB4, NDUFS2, NDUFS8, NEFH, NEIL1, NET1, NFE2L1, NFE2L2, NFKB1, NGFR, NOS1, NOS3, NOX4, NOX5, NQO1, NR4A2, NR4A3, NUDT1, NUDT2, OGG1, OLR1, OXR1, OXSR1, P4HB, PARK7, PARP1, PAX2, PCGF2, PDCD10, PDGFD, PDGFRA, PDGFRB, PDK1, PDK2, PDLIM1, PENK, PINK1, PKD2, PLA2G4A, PLA2R1, PLEKHA1, PLK3, PML, PNKP, PNPT1, PON2, PPARGC1A, PPARGC1B, PPIF, PPP1R15B, PPP2CB, PPP5C, PRDX1, PRDX2, PRDX3, PRDX5, PRDX6, PRKAA1, PRKCD, PRKD1, PRKN, PRKRA, PRNP, PRODH, PSEN1, PSIP1, PSMB5, PTGS1, PTGS2, PTK2B, PTPRK, PTPRN, PXDN, PXDNL, PXN, PYCR1, PYCR2, RAD52, RBM11, RELA, RGS14, RHOB, ROMO1, RPS3, RRM2B, S100A7, SCARA3, SCGB1A1, SDC1, SELENOK, SELENON, SELENOP, SETX, SGK2, SHC1, SIN3A, SIRT1, SIRT2, SLC11A2, SLC23A2, SLC25A24, SLC7A11, SLC8A1, SNCA, SOD1, SOD2, SOD3, SPHK1, SRC, SRXN1, STAR, STAT6, STAU1, STC2, STK24, STK25, STX2, STX4, TACR1, TAT, TMEM161A, TNFAIP3, TOR1A, TP53, TP53INP1, TPM1, TPO, TRAF2, TRPA1, TRPC6, TRPM2, TXN, TXN2, TXNDC2, TXNDC8, TXNIP, TXNL1, TXNRD1, TXNRD2, UCN, UCP2, UCP3, VKORC1L1, VNN1, VRK2, WNT16, WRN, XBP1, XPA, ZC3H12A, ZNF277, ZNF580, ZNF622
